Paper: PMC5668940
Gene lists read by software from the paper's tables and supplementary files (Rummagene). Names were converted to human gene symbols, whatever the organism studied; row order is not kept.

Column: supp_gr.222935.117_Supplemental_Tables_S1_to_S2.docx-0-TF
Caption: Supplemental Material
Genes (222): TEAD1, BMAL1, DMBX1, ONECUT2, TBX1, GBX2, FOXK1, TF, MEF2A, NFYA, ZBTB33, RFX5, KDM5A, POU3F1, FOXM1, NKX3-2, GCM1, RXRA, TCF7L2, BHLHE40, KDM5B, MAX, TBL1XR1, MESP1, CEBPD, PHF8, MAFK, EMX1, MNX1, SP4, FOXA2, SPI1, HDAC2, EN1, MXI1, SP3, THRA, NFIL3, SMARCB1, JUNB, NFIX, PRDM1, TBP, MSX1, NFIB, NFIC, MLXIPL, HOXC10, KLF13, TGIF1, SPDEF, JUND, ATF3, VDR, HOXD8, NRL, MYBL2, TEF, ELK3, HMX2, HMX3, TCF4, MTA3, FOS, NFKB1, GATA5, GTF2F1, BRCA1, FOXO3, CREB3, GLIS2, ELF1, NFYB, SMAD3, VENTX, NRF1, TP63, TRIM28, SOX18, SUZ12, FOXC2, TFAP2A, ZBTB49, HDAC1, ATF7, SP8, HMGN3, SIRT6, RARG, FOXO4, FOSL1, PRDM4, E2F1, EZH2, MEF2B, NKX3-1, HES5, HDAC6, EGR1, TBR1, NR4A2, BCLAF1, FOXA1, RAD21, PITX3, STAT3, NFE2, TFCP2, REST, POU4F1, CHD1, PKNOX1, GRHL1, JUN, GTF2B, CEBPB, KLF16, PAX6, HSF1, TBX19, EP300, RAX, SMC3, PAX9, GATA1, SRF, NFKB2, TFEB, E2F4, CTCFL, SCRT2, CTCF, FOXD2, TAF1, HEY2, TFE3, FOXD3, TCF3, POU3F2, TEAD3, IRF3, MSC, ERF, GMEB2, CEBPG, BACH1, ETV1, EGR2, HIC2, MEIS3, BCL3, MYC, RFX3, PRRX2, UBTF, GATA2, FOXG1, CENPB, IRX5, SP2, TAL1, HOXC12, TCF12, HSF2, KLF14, MEF2C, USF1, EN2, E2F7, ALX4, FOSL2, NR2C2, MEF2D, ETV3, E2F8, TBX15, ETV6, HES7, NFAT5, GABPA, BATF3, RFX2, YY1, FOXJ2, NHLH1, DLX2, FOXO1, MEIS2, ETV4, POLR2A, WRNIP1, FOXP3, LEF1, SAP30, LHX6, JDP2, CREB3L1, ELK4, ETV5, XBP1, MEIS1, POU6F2, E2F6, CCNT2, POU2F1, BATF, ISL2, ZBTB7A, DLX4, E2F2, IKZF1, CTBP2, PITX1, MAFF, SP1, CUX1, SHOX2, FOXO6, CBX3, SCRT1, CPEB1, TGIF2

Column: supp_gr.222935.117_Supplemental_Tables_S1_to_S2.docx-1-TF
Caption: Supplemental Material
Genes (28): GATA3, IRF3, BDP1, E2F4, RUNX2, TEAD4, PML, MEF2A, BCL6B, TFAP2A, NR3C1, PBX3, IRF7, HESX1, SETDB1, NR2C2, E2F1, NFE2, E2F3, EGR1, MGA, NR2F2, MYBL1, HEY1, SP1, GCM2, RBBP5, NFIA

Column: supp_gr.222935.117_Supplemental_Tables_S1_to_S2.docx-2-TF
Caption: Supplemental Material
Genes (157): KDM5B, CEBPZ, ZBTB40, CTCFL, TAF1, ZBTB11, KDM4B, NR2F2, ZMIZ1, CCNT2, CHAMP1, HDAC6, FOXK2, RBBP5, POLR3G, RCOR1, TBP, CEBPB, MAFK, ZNF274, MAFF, PHF8, GTF2F1, BMI1, SIRT6, RAD51, NBN, SIN3A, CBX3, MYC, FOSL1, ZBTB33, NFRKB, RNF2, ZKSCAN1, CHD2, NR2C2, BRF2, BDP1, NFYA, MXI1, EZH2, SMARCB1, NRF1, ESRRA, SMARCE1, ZNF24, CREM, NFE2, L3MBTL2, POLR3A, CHD1, ZNF263, E2F4, E2F6, SMC3, ZEB2, IKZF1, MAZ, SMARCA5, GTF3C2, DDX20, TARDBP, MEF2A, CDC5L, UBTF, JUND, RFX5, ZHX1, PKNOX1, USF2, EMSY, DEAF1, KAT8, HES1, SP2, TCF7, MBD2, KDM1A, SP1, BACH1, TRIM24, FOS, TAL1, JUN, GATA2, JUNB, STAT5A, SUZ12, ZNF318, TF, ARNT, ELF1, REST, PML, HMBOX1, BCOR, NFYB, SIX5, MYNN, MCM5, TEAD4, YY1, CTCF, RFX1, SMAD5, TBL1XR1, RAD21, EP300, THAP1, SREBF1, HMGN3, YBX1, ELK1, IRF2, MIER1, SETDB1, MAX, CBX1, SMARCA4, ZNF143, MCM7, MLLT1, DPF2, TAF7, MITF, ATF1, HDAC1, ARID3A, NCOA1, COPS2, ETV6, GATA1, HDGF, SRF, RUNX1, LEF1, BHLHE40, CBX5, YBX3, MCM3, NR2F6, TRIM28, HDAC2, SAP30, KLF16, MTA2, EGR1, GABPA, GTF2B, BCLAF1, SPI1, ATF3, POLR2A, USF1, SMAD2, ZBTB7A
